Gene lists read by software from the paper's tables and supplementary files (Rummagene). Names were converted to human gene symbols, whatever the organism studied; row order is not kept.

Genes (362): PRPF31 CDV3 IRF4 RAB11FIP2 TM9SF4 ITPKB FILIP1L GNPTAB MTMR3 DENND4B ZNF395 EDF1 FLII RNASET2 MICALL1 CS PPP1R13B SMARCA2 SIGIRR FYN NCSTN TASL VPS37C APEH PI4KA EFS REX1BD GFRA2 BCL11B ANKZF1 PLEKHO1 KLK7 UBOX5 PFN1 CCND3 CPSF7 SMTN ZNF574 MAP3K5 RANBP17 RBM23 RHOA WDR1 TFIP11 CITED2 SRSF2 USP21 EGR1 KIF3C CIAO1 AMT PPRC1 MYT1 ADH1B TUBGCP2 PRKAB1 GOSR1 TTC31 LAPTM5 ARHGEF9 FKBP11 GAREM1 HIRIP3 CALM3 RBM42 NCOA1 STX5 FRY PUF60 PIP4K2C MARCKSL1 CRISPLD2 RNF13 PLXNC1 UCKL1 SPTAN1 DOLPP1 BCL9 SEC16A MAP3K12 SIK3 CTNS GNB1 TJAP1 TSC22D3 ANXA13 SYK ZNF500 RASGRP2 EXOC2 MNT HK2 TLE1 HCLS1 OSBP CDK5RAP3 SEC61A2 CACNA1I PDGFRB LONP1 STAP2 FTO NCALD ATP5F1A IFT46 VCP SZT2 SMARCA4 TMEM266 VAMP1 CCNE1 IFITM2 U2AF1 DENND3 TIMM10B MET SIN3B KLHL12 ANXA9 YLPM1 GPRC5B SIRT7 POLDIP3 NFYA TTC22 PARP6 TTC12 POMT1 WWP2 TGIF2 COTL1 BTG1 RNF216 ETFB CASP1 SAP130 FXYD6 CRP PRDX1 CSNK2A2 FASTKD4 PSMC5 RBM14 DHX16 PDCD11 ADD1 TMSB10 KCNQ3 SNAP23 KCNA10 RPL28 TPR ZNF266 ARID1A CBFA2T2 FOXN3 ATG13 MMP28 ZNF142 KRT33B NPTX1 PMM1 MCRS1 LAMP1 STRADA MED12 LGALS4 GATAD1 PLCG2 SNRNP200 GSE1 ITGAL DDIT3 PCIF1 RBL2 DUS2 RPLP2 HUWE1 PTPN11 ALDH1A3 RXRB NUAK2 LAMC2 PTK2B RNF114 NGF FGF16 OVGP1 MEPCE DGKD EML4 PDLIM1 RASA3 DOP1B CTPS2 PSMD13 NXF1 TJP3 CCDC86 TERF2 MAPKAP1 BCR USP4 ST8SIA4 CDCA3 CARS2 KIF1B THADA SPECC1L PMPCA IMP3 CCNJL RPL14 ZZEF1 ZMYND8 CTC1 BEST2 CAD MBD1 MYOZ2 PROSER1 MAGED2 DGCR8 IRF3 MCM2 WIPF2 STX4 SEC14L1 NELFB IL17RA UBAP2L VCL RAB5C ATP10A TUBA1B UBAP2 GPATCH8 PPP1R7 WBP2 IPO13 GYS1 SMARCB1 PRG2 SRPRA ARL4C SLF2 PRPF8 CALHM2 PTGER4 ARFGAP2 FOXJ2 THSD7A SFI1 LPIN1 MUS81 MED13L CALCOCO1 CDK13 DHX8 CDHR1 MCM7 ACTB RAPGEF6 COG7 BRPF1 TEAD1 LRRC15 CTNNBIP1 SIRT3 PNMA8A ADH6 TSR1 SORL1 ZC3H4 PNKP ZHX2 TUFM TMBIM6 GIGYF2 FZD7 P3H1 NCOR1 PABPC3 CEP68 IRF2BP1 SF3B3 HDC ACTMAP SLC29A2 IL21R PNPLA2 EP400 NDUFV1 NLRX1 GABRE PHF8 RASA2 SIDT1 PRR14 KLF2 LASP1 PTPN18 LOXL2 TMEM156 NISCH PPME1 ACTG1 ZBTB16 USP34 STIM1 BRD1 TM4SF4 IQSEC1 GGTLC1 CSRP1 SIX1 IFNA8 RUFY1 IL16 TUBA3D TRAM2 ZNF324B IQCE CHIA DDX23 RGN GSR FAM193A TAB1 POLR2A IRS2 SF3A1 ANPEP ZXDC STK10 PUS1 TGFBR2 DYRK1A PTN APBB1IP CREBBP RBM10 UBR4 USP20 CLEC16A ATP5MC2 UVRAG PI4K2A PECAM1 RIPK1 USO1 NOP56 ELAVL1 RPL19 TXNIP RPRD2 EPAS1 NHERF1 DDX39A PSME3 CUL2 MECP2
Column: DataSheet_2.xlsx-high_frequency_genes-GENE
Caption: Click here for additional data file

Genes (811): P2RX1 SEMA4D SPIN1 PTPRD DAAM1 EIF3E EIF5 TUBA4A STAR PRMT1 ZNF197 PHLDB2 TSTD2 ALS2CL CNTNAP2 NUDCD3 JUP CD47 LSS BCL9L RYK ASNS IQGAP1 NDC1 DNAJA3 CAMK2G MED21 PPP2R3A SP140 DAPK1 SYNE1 CDK6 DAP3 IRS1 PYCARD ATP2C2 EXOC6B ZFYVE19 OGFOD2 BCAS2 HEY2 USP15 TMEM125 TWF1 TTK SS18 SLC19A1 FOSL1 SLC14A1 HIF1A VCL PTPRH RFC3 ECE1 DMTF1 PLEKHB2 PHB1 DNAJC9 BLZF1 ETV6 LPCAT2 UBAP2L MCAM RAPGEF1 PPP2R5E CKB MSH6 CCPG1 EPS15 MON2 PPP1CA ASPNAT YWHAH MAP4 GCM1 CD9 VCAM1 GNAQ GLOD4 CRIM1 ACP3 STAT1 TACC2 B4GALT5 NOTCH4 GAS6 BAG1 DOCK1 TSC22D3 ZC3HAV1 NBPF10 PTPN12 NOTCH3 TXNL4A PPP2R1B YWHAE BBS2 PIGU TNC MAPK3 NOL12 SMAP2 CXCL2 GMPS WBP11 OCIAD1 JMJD6 ACAD11 PPP1CC MAGI1 ERBB2 CDH1 JTB NUCKS1 TBC1D10B SRC B4GALT2 IK STX6 PTP4A2 ATG13 ATG3 EPHX2 FNDC3A MTHFR TCTA HCK GPX1 PMF1 NAPEPLD NPAS2 HSP90AA1 ATP2B4 CDCA7 PRAME MAP3K1 AKT1 MNAT1 FLNB FOXK2 PDCD2 ZBTB48 SELL ATF2 RRAS HSP90B1 EP300 SERINC3 EPHB6 SLC39A11 NAA40 TYK2 RFC4 JUNB ANAPC7 GSPT1 GNB2 MLLT3 ADD3 HLA-DQB1 TDRD6 INSR OBSL1 TSPAN7 ERCC5 MXI1 S100B CD4 SYK LENG8 ZCCHC7 PSMD13 RAD23B STARD13 SPTLC2 MLST8 IFIT5 MAPKAPK3 DDX10 PFDN1 UPRT DGKQ STEAP2 PPP4R3A ARHGEF2 PTBP1 CHST14 NOL10 ZNF33B PPWD1 GAA LRRC8D NCAPD2 KARS1 COMT CD24 SIVA1 ARL17B EZR HMCES SUMO1 VIM NUP88 ATP9A CASP1 ACAP2 AFAP1L2 TLK1 MTMR14 UVRAG MTA3 SYS1 EPB41L3 ATF3 PINK1 CD3D RAB8A ITGAV ZNF814 MPZL3 LRCH1 ADGRB1 ECT2 GIT2 MRPL28 JAGN1 EIF2AK2 CHD4 VHL RPS18 DSG3 AXL ALS2 AMOTL1 PRKAR1A BET1L CNST LIG3 CDK4 ICOSLG ZMYM2 SEC62 TUBB LRP11 RAB2A CACUL1 GRK5 AATF PGD ARPC2 RPL3 ELAC2 PDS5A IDH3B PTPRG DAP TRIP12 CTHRC1 SMAD2 FBXW11 RPL18A YARS1 TOP1 IQGAP2 ZNF827 MTA1 BCL10 CD36 STAT3 WDFY3 HDAC4 RIOX2 THUMPD1 RNF14 SOCS3 MICOS10 MARCKSL1 CHMP2A TMF1 PRKACB ELAPOR1 PAPPA RPS9 AP1B1 JOSD1 DLG1 FAABTP MPC1 ERBB4 WWC2 EXD2 DDX5 CTTNBP2NL FAU STARD10 CILK1 CTTN EIF3D EIF4EBP2 CLTB ARCN1 ABCC5 TNRC6B MEIS3 LDHA PRKCD GJC1 ADAMTSL4 AFMID ABCC3 BMP2K KPNB1 CD14 PTBP3 PBX1 ENTPD7 SPICE1 PRKDC PAK2 IKZF1 CXCL17 PICALM TRIP13 BTG2 FDFT1 MORC4 TOP2A BAG4 FASTKD2 GTPBP1 AKAP11 PTOV1 PIK3C2A KMT2A SLC26A2 IFT43 KCTD21 GNPTAB CD59 PPARA TRIP6 HHAT ZNF664 CEP70 TMPRSS2 HAPSTR1 PTP4A1 ST7 PAPSS1 DDX54 ANKRD12 AIF1L BMI1 CD80 HINT1 EIF2A PGGHG FAIM2 ERLIN1 MAPK1 CDK8 SCAF11 SUMO3 LPP NBL1 SH3BP4 RPS6KA3 CASTOR1 BAHCC1 EFNA5 VEGFA MTCL2 DZIP1 SLC38A1 PRKAR2A DDB2 BCL3 GNAS BCL7A SERINC5 TSPAN18 FASTKD4 DIP2C STX3 ZNF587 CDK7 POGLUT3 ADD1 LITAF POP1 MCM4 BLCAP RPL6 XG BCL2L1 ERGIC3 SPRYD4 CCND2 LAP3 ATP13A3 TPD52L1 AFF3 CREB1 CRIP2 WIPF1 PHACTR2 CSNK2B BCAS1 UBE2E3 KIF13B PTPRA EPAS1 NF1 PSMG1 PRKCZ ALDH1A2 LUC7L2 GNB1 CSTF2T JMJD1C KIT SPP1 KAT2B NCOA4 AMIGO3 ZNF609 AK4 TBC1D22A SYNPO2 PELI2 IFITM1 TMEFF2 ABCC4 ESR1 MAPK10 THOC2 UBE2N NOLC1 SMG1 MVP ASXL1 USP9X BMPR1A MEIS1 SEC24C ACSF2 AKAP8 MFHAS1 DGKA CCNI2 CDC42 JAZF1 PA2G4 SLC16A14 ZDHHC20 SLC20A2 HENMT1 MOV10 SMAD5 BBS10 MAGED2 PPP1R8 CASP6 SLC26A3 SPG11 BTBD3 KIF3B SON PTPN9 KLHL24 USP5 WNT9A SDC1 ZW10 CYFIP1 EVI2B VPS26C DYRK1A ZBTB1 PGAP6 CBL RBBP6 PAK1 DEK UNC5B WNT5A ATR IVD PTPA ABCF1 ABCC6 ATXN7L3 DLG5 WNK1 GSTM4 SLC24A3 SEC11A KDM4C RALB GGNBP2 SCYL2 UBE2I STAT2 RPL4 CCDC149 SMDT1 MRPL50 ARRB1 MECOM ATP1B3 TMEM176A STK38L WDR37 SH3GL1 PRKCI KIF1C PPP2R2A TIAM2 BYSL MLH1 E2F2 PLEKHM3 KLF7 ZNF623 PPP2R5C CRYBG2 GIGYF2 HELLS SLC20A1 GOT2 NR2C2 LHX4 MAP2K1 SPCS3 HBP1 CDH18 TAF15 ADK BFAR UBE4B AGPAT5 APC MTREX FN1 DIPK2A XRCC1 CHSY1 CCND1 TSEN15 POLB HUNK SYNE2 MYOM2 PHACTR4 C20orf96 POLL TRAPPC8 CLASP2 PPP6C NFKBIB IGF1 MCM7 GNL3 MELTF ARL6IP1 ANXA6 ANXA4 PTEN MRTFA CDC7 ACIN1 TFE3 ARGLU1 TMUB2 KMT2C MYO10 CSF3R ZNF652 CCNC TRAM2 CENPE ARHGAP26 SOCS2 RAD54L KDELR2 MATR3 RSAD2 FTH1 FASN BNIP2 ITSN2 CARD8 PABPC1 ABI1 GLA CD44 BBS4 IFT38 NR2F1 STYXL1 SNRPD2 ITPR2 SLC35A4 TP53 HOXB6 ANKRD54 MAST2 RPL15 SRPK2 TMPRSS12 YES1 NDUFV3 ERBB3 EDEM3 CSNK2A2 PRKCA ROCK1 HGS ETF1 GOT1 TNFRSF10B FGD5 DEDD2 RAD50 PMS2 DAPK3 XPA NIPBL AP2M1 HNRNPA0 ATG16L2 GATAD1 MRPL16 UBN2 BUB3 ACP1 DPY19L1 MMP2 NUDT21 DHX40 DNAJA2 EPHA4 FAP BCL2 CPNE3 IRF1 CCN1 METTL13 ALPL TRAK1 NPC1 SLC25A23 EIF3I MTA2 CXCL9 ADAMTS4 BUB1 PLD2 PMEPA1 MBNL3 CPA4 EXOSC2 USP8 DENND2D ATP8B4 FARP1 ATXN7L3B PIK3CA NF2 IP6K2 ABL1 HERC1 VEGFB SDC4 NUPR1 ZAP70 USP54 PRMT2 ABR TMEM33 SETDB1 CEBPG CLASP1 SKP1 MAPK8 LCAT ABCB7 ZNF514 RAB11A CDH3 ATF1 RBMX ZNF273 ELMOD2 A2ML1 NFIX FTL MTFR1L PTPRB TRAF3IP3 MDM4 TC2N ZBTB17 CSE1L SLC1A3 KRAS RNF19B CUL3 FBL LONRF1 ACACA PTK2 RBM19 HEPH PRR14L PRKD3 BUB1B CENPT MTMR4 RLF AHCYL1 CD151 MYC ALMS1 NSMCE1 ARIH2 LCP1 FOSL2 NIFK TRIM25 RPLP1 CUL1 MAPK13 FOXK1 TOP2B DFFA NLRP1 ELK1 RELA BCAR1 MFAP3L HNRNPC AGFG1 CERS2 STRADA TNS4 ZNF24 TIMP2 CLK2 RABL3 CHMP4B RAD51AP1 DDAH1 CEP350 NCK1 SRPX2 USP25 RAD23A BICD1 BCL9 PRCC PALLD MUC1 THOC7 TAF8 RAP1GDS1 KCTD18 COLEC12 ZKSCAN5 DEFB1 PACSIN2 USP12 SUPT4H1 DDX47 ZNF35 OGA ZZEF1 RAN FADD PGAM1 CACYBP ST6GAL1 NUDCD2 RAB7A VLDLR TRIM13 TRIP11 NCOR1 NCOA2 PARP1 DNAJC13 PTTG1IP ECPAS CSK PRRX1 RPH3AL ANAPC5 TNFRSF10D PDXK FERRY3 SEZ6L TOX2 CNOT1 RAB9A CHD2 UPF3A CD79B NCKIPSD XRCC3 CENPF DLST
Column: DataSheet_3.xlsx-GSE5345-GENE_ID
Caption: Click here for additional data file

Genes (1646): TCF25 ATP1B1 CLDN18 COMMD3 SPRYD3 COMMD4 ENPP6 FABP3 SIX5 TUSC2 XG ZNF19 SUMF2 FN3KRP GGPS1 UBL3 CUBN TOMM7 CA8 LRP6 SMIM29 SPOCK3 ADRA2A MEIS1 LVRN RPL7 ACADVL SPEF1 MSRA SERTAD2 ZNF496 MAP4K5 ZNF331 RNF19A RBMS2 CABP1 FAM162A SESTD1 VAT1 RSAD1 KCNE2 NAXD KRTAP1-5 PAEP GNG4 KIAA0040 SPINK2 RPS4X PATZ1 ARFIP2 PRKD3 C18orf32 TMED4 HNRNPA1L2 PTPN1 C10orf105 CDX1 NECAB3 NDUFA13 FKBP9 LEKR1 CHMP2A CAPN5 ASB1 PCDH20 COL5A2 MERTK RPS15A HNRNPUL2 PELO COPS6 CBR4 CLNS1A SPEF2 KRABD2 DTWD2 H4C3 AGFG2 NSA2 PSMD9 DRG2 UTP11 SHISA3 PIGC TINAGL1 CCDC32 TRIM13 ZFYVE21 JAZF1 RPS23 RPL5 GPX3 HIP1 ZNF599 CNR1 LAMP1 MMP16 FXR2 OSR2 H3-5 TINF2 RPL19 PAGE4 EFHC2 SIRT3 GNG12 GLYATL2 CYP7A1 SCARF1 ERC2 INHBE MYO1C CDV3 C20orf202 CLDN10 ZNF43 MCRIP2 RPS6 COL4A6 RAI14 TSKU ZNF239 ASAP3 CCDC62 RNF139 OBSCN NDUFAF8 HOMER3 JDP2 SYNE1 MRPL1 SLC47A1 TMEM106B OR8S1 DHX29 WDR45 ERBB4 POLR1C OR2H2 ANGPT4 AMIGO2 SV2B DHX58 ASPH SPRED2 ARK2C UROD DNTTIP2 SCAMP1 RPL24 CIRSR GLP2R SEC13 HAPSTR1 ME3 HES5 ACYP2 UBB ASB2 ANKRD30A TMEM14B FZD4 SEMA3B ZIM2 KLKB1 NDEL1 PTPN21 SLC43A3 RAB6B CSRP2 IGSF9B TIMM8A COL24A1 B4GALNT3 CCDC126 PIK3R1 CREBL2 MAP2K4 KIAA1210 PDLIM7 SYPL1 KHDRBS1 COMMD7 MRPS18B STUM SLC35F1 KY COL15A1 UGGT2 SPATA31H1 ID4 EVC HYI ELMOD2 GP1BA BNC2 POLR2J ARL9 SGSM2 TNFRSF1A DCTD GLB1 PCDHGA6 BMP7 PLOD1 SUB1 GCSH CYP39A1 ZBTB49 WBP2 SLC25A4 ZFTRAF1 NFIL3 CHCHD7 C1orf54 PNMA6A LXN DGKI MAN1A1 TADA2B WDR54 NDUFA9 TMC3 MEP1B OSTC BNIP3L UFSP1 CNBP MNT CCDC30 ANKH HPF1 PLEKHB1 MYL5 RP9 LITAF KCTD17 EIF3E ZCCHC3 XRCC6 IGSF5 SLC17A5 RPL23A FAU AIRE DPH1 ZBTB22 RRAGB RBPJ XPNPEP2 MRPS27 CRB1 SNAPC3 ZNF512 GPR162 TRAPPC2 ITGB1BP2 KIF9 RPL11 SLC2A12 SLC6A16 MAP1A SRR PHAX MED24 C17orf107 NEIL1 ATP6V1G1 AP2B1 FAM167B GLI2 TMEM170B ADHFE1 TECTA C1QTNF3 SYT15 CYB5R2 FMN2 ESRRG LBP OST4 DNAAF4 SHROOM4 KLHDC2 PPP1R15A NPTN RORB MEF2D SLC25A34 RETREG1 POLR2H DRC2 ARC TESC ANKS1B CD63 MYO15B LPP ULK4 MYLIP TIMM9 ANKRD46 PRG4 BTD NRXN3 INO80C SEZ6L APOB KHDRBS3 MAP3K12 SLC38A11 PDE6B TNNC1 GAP43 TCF4 SPMIP6 PDCD4 CD79B NPR3 CDH22 GTPBP8 RADX GYS2 EEF1A1 HSD17B10 DCT SLC25A13 CAVIN3 GPBP1 KCND2 ETFDH ANKRA2 ADAMTSL2 ZYX GPR35 HDAC5 VAMP5 POFUT4 PCOLCE MAB21L1 AKAP6 YIPF4 CLDN11 SFTPD QDPR GPD1L GLYCTK SNIP1 PABIR1 TAFA5 CTBP1 CALHM2 TPH1 CTNS LZTS2 PDZD2 KRABD3 TM2D3 DNAJB5 RAB5A IFRD1 DOK6 SLC26A7 ISCA1 TPRA1 MCEE HAAO KCTD16 CDH20 PNPLA8 SDHD C1orf115 KNDC1 CACNA1C ZNF26 PROX1 TM2D2 PSMC5 EPAS1 MTIF3 NGFR COPZ1 LRRC27 PYM1 BANF1 S100A5 ADPRH PCBP3 MAPRE3 JPH4 DENND5A TOP1MT SNPH ELOVL4 PTGER3 CRHBP GPN3 SSBP4 COL16A1 TUB FOSB SYT9 MYG1 PSMG3 PAQR7 ADORA1 SLC45A3 RPL35A ASCC1 PLA1A TATDN1 IKZF4 TMEFF2 FAM120AOS COL6A3 SLC9A9 C14orf180 ATP5MJ FAM170B SIDT2 COG7 RDH14 SSBP2 YIPF2 C1GALT1C1 IMMP1L YIPF3 DACH2 LAYN CCL26 RGS7BP PTP4A2 SELENOH COMMD10 NUCB2 TMEM31 CCDC102B VIP SAP18 HIPK3 OTUD5 ATG10 IFT88 TSG101 NUDT2 SUPT4H1 HSDL1 GNS PPM1K SHISA6 SAMD13 NID1 TDRD3 JMJD4 CPXM1 PPIB EBF3 RBMS1 PCDHGA11 EPM2A KLHL3 STEAP4 PCDHGB5 TMBIM4 AK7 FAM20A ENAH PDZD9 MUCL3 IMPDH2 SNX14 DCAF16 MBD5 CLIC4 EPHA5 AKAP19 BMPR1A STXBP1 SOCS5 PPP2R3A MRPL2 MRPS6 TMED2 MAPRE2 PMPCB NDUFAF1 SESN1 MAMLD1 IDH3G DSCAML1 COL23A1 NMD3 PLG MED9 CCDC50 PRDX6 SLC8A1 TGIF2 SULT1A2 ADRA2B RPL34 SFRP5 PITPNA NDUFAF3 ISY1 MYL12B TM4SF4 CHRM2 BTBD1 CEP68 ELFN1 GADL1 DPH5 CDHR3 SMOC1 SPTBN4 SEPHS2 SGCA COX7A2L PDHB ALKBH2 FOXO1 LRCH3 XPA HDAC11 C6orf163 SERPINI2 GATAD1 COXFA4 MPRIP SLC25A38 ADAMTS3 GDPD2 DPYSL4 ARPC4 PAPPA CDK15 FEZ2 ZNF595 DKKL1 PELI1 PHF1 KIFAP3 COMMD5 RAPGEF3 ZNF639 FNIP1 RANBP3L FGFBP3 FBXO16 LY96 SCOC IP6K3 ATF4 PLPP1 TBX18 ANO7 EPX IMPACT POC1B RBP1 MCCC1 SLC4A5 ACTR6 PLAAT5 PRKRA UQCC6 TRMT112 RFNG PLXDC1 HELQ CAMK1 BEX1 PJA2 TRMT2B SALL2 TMEM200A GPAA1 SLC1A1 C3orf18 ENPP2 TSPAN8 PFKM GPM6B ANKRD16 EPN2 SRGAP1 TAPT1 ATP1A4 ERCC8 EPCIP ACE2 ADH5 SGSH ARL8A MRTFB MRPS17 CSGALNACT1 CNTN3 SH3BP4 TPST2 FMO4 TAS2R31 GFRA3 TSPAN6 SPARC RBBP9 COX11 GABARAPL1 AFAP1L1 ZBED11 ABHD8 FBXO24 CHMP6 CFAP68 CDK7 CLK3 ST7L RRAGC ZNF843 SLC39A13 ZNF583 MYOM1 SFTPA2 KCNH2 FOXC2 ZDHHC2 PRKAR1B STK16 PLCD3 GALNT11 SCO1 FBXO36 TNMD GLIPR2 ATP6V1H NDUFS3 EIF4E RAB11FIP5 PLOD3 EPHB4 FBLN7 RSL24D1 CCDC9B YIPF6 BDNF AVPR2 NDUFAF4 RPL31 VPS4A ZNF580 WASL SNCA FGFBP2 SYN2 LMTK1 RRAGA IRAK3 TTR C8orf33 ZNF579 PRX KIF19 SIK2 RNF182 RPS27A PHLDA1 TBC1D19 P2RX1 TRAPPC5 RPL36AL TMEM128 SPATA1 EFNA4 ITIH3 ANKRD6 FKBP14 ITSN1 C15orf61 JCAD SSBP1 PSMA1 YAF2 CCDC141 COMMD1 THAP3 PRKAG2 RPS6KA2 EGR3 SMN1 NDP APOM TMEM185A CUL7 SERPING1 ARMCX5 RAB30 ASNSD1 TIGD4 SERPINI1 ADAMTS12 ITGA6 CHRM3 ZNF280B ARHGAP12 PPP1R15B CEACAM8 MYL4 PCDHB12 DPM2 FBXL12 RBM24 CHD5 RAB28 PPM1H ZNF709 GADD45G IGSF11 RBP5 SYS1 OCM TRIT1 LSM5 CHGA NMT2 TXLNB PRDM5 ZCCHC18 TRIR RILP JMY CFAP92 RAPGEF4 TCAP ECHDC1 RCVRN TSR2 SAFB2 SDK1 CCDC28A NFKBIA TBX1 NOVA2 DEGS1 AMOTL2 RPF2 SNTB1 ZFAND1 SH3PXD2A METTL9 ARL6IP5 PIGX CRYZ NPHP3 MATN3 GRSF1 YWHAE VLDLR SP100 FAM114A1 TMEM80 RTL8A TMEM184B FAM174B EYA4 NUP88 SLC25A11 SLC22A3 ZFTA NAGLU WDR35 NPR1 PCMT1 RTL3 PFDN4 ARFGAP1 ZNF454 ZNF511 TRA2B LYNX1 MST1 ST13 TMPRSS6 DIP2C FAM3C TXNDC15 ZEB2 GLT1D1 ZDHHC14 RPS3A RGL2 CNTNAP1 ARMC9 COL3A1 HSD17B13 ZNF682 WNT2 NKAP PPP3CC AMD1 LRRC49 GADD45A FBLIM1 FOS TADA3 TSPYL4 ATP5F1D PPFIBP2 TNIP2 FRG1 ADGRF5 ANKMY2 LPAR1 COQ10A CYP2U1 MRPS14 HSD17B11 NUP54 NTN1 C11orf71 ST6GALNAC5 GNAQ WDR81 NRP2 ACCS ADSL TMEM42 COL4A2 POLN MUSTN1 MAGED4B ARHGAP24 ERN1 DBNDD2 NAV3 LRRTM4 ABCB5 ZNF622 MAP1S SIK1 LRRTM1 SMU1 SNN NEXN CHGB RFESD PCDHA2 HTRA2 RBM4 ZNF160 PLEKHH3 ZFP36L1 GNAI1 POSTN BACE2 CHADL TEX14 VAMP4 ITPRIPL2 C20orf203 SLC22A11 ZNF287 MANBA CCNA1 HBA1 SUOX RNF103 COL8A1 NPM3 TACC1 NACA COQ2 SLC25A27 KCNH8 PTTG2 ATG12 LONRF3 ABLIM3 GNA12 ZNF517 RPL7A FAM43B FKBP1A ATN1 ASMT BTG3 CERT1 RAB12 TOMM20 C2orf81 PSMB5 CD151 ITPRID1 BPI NPY5R MKX OPCML FDX1 CEP15 SMN2 SHISA9 FAM86B1 THRA TBC1D1 MEOX1 TTLL2 SLC12A2 FBXO7 PTGS1 TTC23 CEP126 DNAJC8 CRISPLD2 DKK3 ANO3 CHCHD2 PQBP1 SLC5A2 ZBTB8A HHLA2 EIF3G LMO2 ARHGAP29 PEX7 MAF TM2D1 ZNF506 FAM13C LRRC36 SPMAP1 HPGDS RRAS RIPPLY2 ACSM3 TGFBR2 CNPY4 LPO MTFMT RAB6C ITFG1 CYP2A7 KCNK15 SLC6A3 MRPL14 DNAJC30 MECR TTC7B BNIP3 PSMD13 SNX9 GRINA SLC24A1 ZCWPW1 MAP7D3 MORN2 YIF1A RYK SPRY2 CPNE4 RIN2 GDF11 RPS20 MRPL47 SLC39A1 ZNF846 CNTFR SERINC3 BRI3 EPO MYL12A PCSK2 UBE2R2 DYNC1I1 IL3RA PTRH1 ZMYM5 PCDHB16 CEP290 DNAI3 FXR1 KCTD10 GLCE RPLP1 USP54 ACAA2 MBD3 CDC42EP3 FIBP RFTN1 DMGDH GHRL SPNS2 PDLIM2 JMJD1C C22orf39 BIN1 COPZ2 ITGA10 TBCA FMO2 METTL5 UBXN6 RFLNB ZNF483 SDHAF4 NME2 EEF2K TTYH2 CSPG4 RPL41 GP5 ANTXR2 OPHN1 SPART GRIA3 TARS3 RRP8 HRH4 EPOR PKD2L2 CCDC7 TPRG1 ACADS IL17RD EXOSC6 BTBD16 ENDOD1 TMEM192 TSNAXIP1 DYNC2LI1 MCC TTLL1 DPY19L2 AGBL4 MAP1LC3C CIMIP6 ICA1L FAM107B STIM2 MANSC1 RAMP3 PXDN SWAP70 JMJD8 KCNQ4 UQCRC2 CCDC38 NBL1 REEP1 MARK1 UPB1 RPL10A MNAT1 FADS2 SERINC1 PRSS23 NKAIN3 MINDY4 MAD2L1BP SLITRK4 ZFHX3 RIBC1 ANO10 IDUA DYNLL2 MYH1 COX18 PLEKHA5 SYT7 DNAH12 PTPRN PIP5K1B TMC1 DNAL4 PRDX4 PRUNE2 CCDC110 EIF3F SNX18 MTMR11 FBXO17 AJAP1 ACBD4 BBS9 LHX6 MAPKAPK2 CFAP47 SUCLG2 FANK1 C20orf144 ZNF610 PCDHB13 ANGPTL5 ATP5PB MT1E RSPH4A MLF2 FITM2 ZNF727 NKAPL CDH5 SDCBP BEND6 CHST2 PCIF1 PPP3R1 RCC1L RBP4 ECD SGIP1 THSD1 FBXL22 E2F6 TAX1BP3 RNASEH2C ZC3H7A CILP RAB9B RWDD2A FILIP1 PARVA MAGEE2 FLT1 PTPRR RABGAP1L B4GALT7 ASXL3 RPF1 ZNF25 SLC35D2 HDGFL3 GSDMD NDRG2 ANAPC16 PNPLA4 MS4A2 FBN3 SLC25A32 NRP1 LCA5 PDE1C LGI2 CAMK2A ARL4A ACAT1 TMEM169 MMP14 ALG9 AP4S1 RPS25 TEK RGS17 MYH7B EIF5A2 UBE2W LPIN2 GASK1B PLIN3 DCLK1 AKR1C3 STN1 ZFYVE16 PRKCG GRIP2 WNT9B GCNT2 NOX1 CTDSPL LSM2 RPS28 ZNF254 LSM10 SSR2 STAC DUSP19 GRM3 DCHS1 POLR2G RAB3D CTRB1 WASF3 OCA2 MRPL34 RPS9 DCTN6 ACVR1 HTR2A MMGT1 SLCO2A1 ATXN10 EDA2R EPB41L1 LETM2 ATP10D ZNF653 NFIX RHOU GLIPR1 JMJD6 PRPF18 FGF18 EEPD1 LSAMP NDFIP1 VPS18 CDH17 ACTA1 MXI1 RHOXF1 LIFR ARB2A ZBTB4 PRRG3 KCTD2 CYB5R3 SAMD5 SGSM3 TSPAN31 SAV1 NFIB NKX6-2 CCDC106 RPS13 TRIL HIGD2A IFT27 NR4A1 EFNB3 SRP72 EIF3M PPP2R3C HPCA CCDC107 POLR2K SLC35B2 TSC22D3 IL13RA2 G3BP2 EID2 DNAI4 SLC16A7 GALNT9 SEC63 FBN1 HOXA11 CATSPER1 GPC6 HTR1B EIF4E3 ATRNL1 ABTB1 SULF1 ANKRD39 SPTA1 FAM89A ARHGDIG TSHR SIAH1 CCDC148 NRG2 CDC50A SPATA13 MAFK PDGFB TMEM167A DMP1 IL5 DAZAP2 MINDY3 PUF60 PPIL4 CACNG6 RILPL1 GJC3 ARHGAP20 C17orf100 VWC2 CDK6 LMAN1 SYT17 SH2B3 TAF1D SH3D19 LRAT KCNIP1 PIPOX AFF4 GREM2 TSPYL1 CPNE1 NOP53 TMIE GGT5 PTGR2 KRT37 ZNF436 ZEB1 RGS9 HSPA1B CELA2B CDS2 GPN2 PSMC6 TGOLN2 ZNF568 DISC1 ADAM23 CBX6 ADD1 ARPC5 HLF FBLN2 PRDM11 FADS3 RYBP PGRMC2 HACD1 TMEM232 TMEM116 CCNL1 ORAI2 MRFAP1L1 GTF2F2 F8 GLG1 SLC26A4 TSPAN9 AK3 USP51 TSLIG1 UBOX5 DZIP3 ASMTL EAPP MPIG6B TRAPPC4 MANBAL SEMA5B CST3 TRPC4 PRKAR1A LIMCH1 POFUT2 ALG1 MRAS RTL9 PLCE1 PPP1R1A MYO15A FASTK RPL21 SKI ALDH3A2 MAGOH SSU72 PHOSPHO2 SLC25A6 C1QTNF1 TWIST1 CTDSP1 EIF4B ALDH1B1 UBE2D4 ENDOU XCR1 NEDD4L KPNA5 TIMM22 KIAA0232 TRAPPC1 CCIN COL20A1 COQ10B ZNF99 AFAP1 WDR83 PRR15 CDH23 TNRC6C TMEM200C RIMS1 SLC39A5 TMEM231 TUBB2B RAB40A ZNF462 APOF NDUFA10 ETFRF1 ARFIP1 FAM3A INPP5K HINT1 EPB41L2 RHOBTB1 ZNF502 RPL37A LDLRAD2 GLI3 GUK1 NHLRC3 CMTM6 EEF1E1 BCKDK SLC35H1 FAM171A1 PLIN4 SERPINA5 CDH10 TMEM60 LCN10 CPXM2 OAF STK38L KIF25 SRP19 SHPK CRELD1 FLRT1 ZNF559 PIGP ATG4B CCDC27 EIF2B2 DDAH1 TM4SF1 FUCA2 VWA5A ABHD14B B3GALT1 SLC25A21 NR1D1 IGSF21 CECR2 KLHL35 HHIPL1 TOMM22 ART4 MED28 CETN3 TAS2R14 ZDHHC17 GABBR1 FBLN1 RASGRP2 FOXN4 ADAMTS5 TP53INP2 ZNF521 MRPS24 UBE2D3 KIAA1586 IFT46 RING1 SMARCE1 S100A13 WDR25 PRMT2 HNMT MORN4 ACAD10 TAF10 MEIS2 FNDC1 MFF LEPROT ZNF575 SLC2A11 IPO11 PRKG2 KLC4 ANXA5 DRAM2 C1QBP SELP ESR1 GNA14 ARAF RAB1A UTRN IFNAR1 EMILIN3 NPPA C3orf70 CLEC11A SERGEF ESD PAX3 C20orf96 ALKBH5 LHFPL1 ZNF22 IFT80 SLC71A1 MMP17 ERAS C6orf89 PDE4D PROCR ITPKB PAFAH1B1 RIOK2 RNF186 CSMD1 TFDP2 RPL22 ENG ARSK DRC3 CRIPTO SYTL4 ACSM4 PCDH18 TTC3 MCOLN3 SEMA4G DDIT3 B3GALT2 XKR9 LYPLAL1 AMPD2 AMN1 EPHB1 EGLN2 FXN HIBADH CWF19L2 NKIRAS1 CDH2 SLC35A1 TBX3 MMP11 POFUT3 SIRT6 CRIM1 SNRPB2 CALHM5 PEX2 PABPC5 EPB41L3 RPL23 AIG1 BBS5 RADIL CRK POU6F1 SNX17 ATP5PD PDE7B CTNNB1 EEF1B2 HSCB LBH CREM IDI1 CLEC9A SART1 DIRAS3 SPIN2B MATN1 TMEM119 ITGA5 CASD1 ZBED3 PCDHA11 SOD1 IQSEC1 DIPK1C DAPL1 SUSD2 DNER RNF25 KLHDC8A ATP5MG ZKSCAN2 ALDH7A1 MEOX2 EIF3CL GNPDA2 MAP3K15 AKAP8L EFCAB6 KLHL10 LYSMD3 ZMYND12 MRPL45 POLR3GL SMAD4 DNAJC19 AMIGO1 RAB3A DARS1 JAGN1 HOXA10 BSG HYDIN POPDC2 TEKT1 TAFA3 PHYHIPL CCDC57 PRPS1 AP3S1 BCL2L1 RNF149 IRF2BP2 PCDHGA2 BGN UBE2E3 SLC16A8 PIK3R2 SVBP MDH2 PCDHGB7 HGFAC FSTL3 SETMAR PURG SMURF1 YBX2 SMAD6 UPRT IDS ACTG1 SERHL2 FAM124B ABI3BP IDH3B CRYGD UBQLNL CDRT4 TCTN3 RPL15 TBCEL POLR2E PKD2 FEM1C AKAP7 LRRN1 ABRAXAS1 EID3 RGS4 EID2B TAF9 ZNF556 PSD
Column: DataSheet_6.xlsx-BLCA-dark_genes
Caption: Click here for additional data file

Genes (164): SH3GL2 ANO2 OMD ENPP6 MAGED4 SCN2B FIGNL2 NPAS4 PCDHGB5 SV2B C1QTNF4 CDH19 P2RY12 TMEM130 GAPT P2RX1 MAGEL2 SLC2A4 CA4 CYP21A2 ADRA1D B3GALT2 EFCAB6 GRM7 RFTN2 NLGN3 TCEAL5 DSCAML1 PLAAT5 MRO ZNF487 SNURF SNTG2 TMEM220 PYGM ST6GALNAC5 AMPH THPO ZNF208 KCNA5 TCEAL6 NRG2 IGDCC4 SLC5A7 EDA2R TAL1 DOK5 DRD1 HDC INSC TIGD6 MTMR8 COL24A1 ZNF175 RSPO2 COX4I2 OTUD7A ANGPTL7 XKR6 MAGI2 DYNLRB2 HPSE2 GPLD1 ZNF215 FAM78B MYL3 GPR146 PRDM6 MYOT RNF180 LCN10 ASB12 MAGEE1 FAT3 ZBTB16 GATA5 RGS13 REM1 RUNDC3B LRFN5 LCN6 DUSP26 ZNF676 ANKHD1-EIF4EBP3 DIPK1C PLPP7 VEGFD LRRC70 TMEM132E HSPB2 EIF3CL CACNA1G GATA1 CD300LG FBXL22 SCN5A PTCHD1 TMEM59L CYP46A1 MUSTN1 CBLN3 SLC7A3 GALNT13 CADPS NRL ST6GALNAC3 BHLHE22 ZNF596 SCN4A ZNF154 SCN3B LYVE1 GTF2IRD2B CASQ2 NAP1L5 POFUT3 RASGEF1C CIDEB ADRB3 HOXA7 GFRA2 CKMT2 CCT6B KIAA1328 FLRT1 PLP1 SPMIP5 GPR17 ATXN7L1 OPCML MFRP LGI1 HDX ISLR2 NTRK3 RXRG ZNF536 ZNF214 SHISA3 GARNL3 ARMH4 RNF112 ACOX2 TMEM61 DNAAF8 FHL5 DNAH9 KY ELANE C1QTNF9 PABPC5 RGS7BP USHBP1 CTSG NALF1 FAM47E SERHL2 ACSBG1 TPK1 TMEM108 GRIK5 AGTR1 DMGDH KATNAL2
Column: DataSheet_6.xlsx-CESC-dark_genes
Caption: Click here for additional data file

Genes (7): CCN5 LRRC2 HLF FXYD6 RBMS3 HAND2 RELN
Column: fonc-11-684781.nxml--Gene_Id
Caption: KRBA1, and UBBE2D4 is significantly related to poor prognosis, i.e., negative “dark genes” ( **Table 4**)  ‘Dark genes’ representing positive and negative biomarkers for BLCA, CESC and PAAD disease statesPositive dark genesCASD1FAM86B1KRBA243892

Genes (60): KRT6B DES CLCA2 MAGEA4 ACTC1 TAC3 SPRR3 CLCA4 KRT5 SNX31 UPK1A PSCA SLC1A6 IGFL1 SBSN GSTM1 KRT13 PI3 HMGCS2 SYT8 KRT6C KRT6A CALML5 S100A7 SPINK1 ANXA10 PLA2G2F GPR15LG SPRR2A UPK2 KRT1 MAGEA9B CYP4F8 UGT1A10 SPRR1A FXYD4 CRH KRT4 CYP1A1 UPK3A KRTDAP SERPINB13 IVL PM20D1 UPK3B KRT20 PADI3 UGT1A8 CALML3 KRT16 SERPINB3 UPK1B VGLL1 SERPINB4 KRT14 CASP14 SPRR1B DHRS2 BHMT LY6D
Column: DataSheet_5.xlsx-BLCA_DEG-gene_id
Caption: Click here for additional data file

Genes (420): GRIN2D HES2 IL22RA2 SRMS PCSK2 TP53AIP1 VIT TCHH DLX2 DLX3 MPPED1 PTGER3 UGT1A7 ADH1B CAPN6 OVOL1 PLA2G3 OVOL2 CDCA2 LIPH PGM5 IRX5 SACK1F DIRAS1 GJB5 OTX1 GPR87 DLK1 COX6B2 EPGN UHRF1 KRT9 RUFY4 SP8 NKPD1 NTF4 MESP2 PPP1R14C LEFTY2 ACTC1 KLC3 NECTIN4 SLC1A7 BEST3 NRK H3C8 ARL14 ARHGAP11B MYBL2 LY6G6C KLRG2 MSMB ASPM SPRR2D KREMEN2 SPRR2G RBBP8NL DUSP9 GPRIN2 MT1H DPP6 CCL14 PGLYRP4 SPRR2A ROS1 HMSD PRSS3 AURKB FGFBP1 TCF23 ONECUT2 NEIL3 WNT10A SALL4 FSTL4 KIF14 B4GALNT2 SKA1 CENPA HMMR CSF2 RPTN RTBDN ANXA8L1 E2F2 ADCY2 PGR SBSN F10 AMH ALKAL2 WSCD2 HOXC13 DSG4 FGF7 MUC15 ONECUT3 GRHL3 GSDMC XPNPEP2 STUM WNT7B ESRP1 AMTN KRT31 FGF9 NKX1-2 TBX4 TNFSF11 NCAPG IL36G ALDH3B2 CCL18 KCNS1 GABRA3 PCP4 KIF20A ATP13A5 PTPRD C16orf89 ISL2 ABCA8 NRXN3 CLEC3B FAM111B MELK IQANK1 FAT2 MCM10 CKAP2L GJB4 CYP4F3 MMP13 PLA2G4D TGM5 KRT14 DQX1 BUB1B SLC26A7 SPRR4 RRM2 TMEM171 DLGAP5 PKNOX2 CD1A F12 RPS6KA6 PITX2 FRRS1L GJB3 CHRNB4 HS3ST6 IL36RN RAD54L ADAMTS8 DLX4 RIPPLY3 BEX1 TMEM132C TROAP CYTL1 IGFL1 UGT1A6 HSD17B2 HSPB7 TMPRSS11A ZCCHC12 ERCC6L SACK1C SACK1A RGS20 BCHE MUC3A BNC1 RASSF10 TCEAL7 AKR1B10 SLC26A9 C12orf56 ACP7 KRT6B DMBX1 TDRD5 FAM25A SULT1E1 SKA3 GFRA1 EXO1 SLC16A12 SHOC1 DPT DEPDC1 TDO2 ZIC5 CCNI2 CHRDL2 SPRR1A RERGL SACK1B LRRC2 LMO3 NMU SCN7A UPK2 TM4SF19 FOXE1 SOWAHB AKR1B15 PLA2G4F DIAPH3 HCAR3 RPRM TP73 CYP4Z1 LHX2 KRT81 PADI3 RNASE7 MAMDC2 CNGB1 ACTG2 PGLYRP3 MIOX C7 CYP11A1 PTGFR GRM8 CNN1 CLDN14 CEP55 KRT3 S100A7A KRT78 SYNGR3 MYRIP GREM2 C1QTNF7 SPINK7 SGO1 TNNI3 PI16 ABCA12 FABP6 TNNT2 KIF18B GCGR OIP5 OGN PIMREG BARX2 PKMYT1 NXPH4 ATP12A UCN2 CLCA2 INA DLL3 NLRP7 KNL1 WNT3A LGALS9C E2F8 CD164L2 RNF223 FETUB RAET1L RSPO3 TMPRSS11F CYP2C18 CKMT1A TMEM52B TFR2 GALNT17 DEPDC1B WT1 HCAR2 TENM1 SERTM2 ANKRD34B CHRDL1 NPBWR1 RHCG ADGRD1 KRT84 IRX2 LGALS7B ZIC2 TTC6 PIANP S100A7 CALML3 DSG1 PSG4 TCEAL2 CDKN2A ULBP1 KRT80 HOXB13 MMP3 FREM1 KRT86 FOXM1 IGF2BP3 EPHA10 JPH4 TERT CCBE1 ATRNL1 ANKRD22 PLEK2 GRP BMPER GPR15LG MASP1 LONRF2 FIBCD1 GJB6 ESCO2 PSORS1C2 TMEM100 CYP2J2 SOX21 GTSE1 CSDC2 TMEM40 TNNT1 CALML5 MTFR2 POLQ ANKRD18B PLN CKMT1B SCEL ULBP2 CYP4F8 E2F7 WFDC5 GPA33 DMRTA2 ADAMDEC1 SOX2 SERPINB5 MYOCD KRT79 PITX1 NUF2 ESRP2 TMEM35A CDC45 SERTM1 KRT15 ADGRF1 CAMK2N2 CLSPN INAVA SERPINB2 HJURP BNIPL HAND2 SLC27A2 SLURP1 SERPINB7 SSTR1 NECAB1 KRT75 CDC25C TLX1 CRYBG2 ANXA8 FOXA1 IQGAP3 CAPNS2 SYT8 IRX4 STAC2 ALOXE3 DES TMPRSS11B PADI1 LARGE2 IL1A SLAMF9 IGSF9B ALOX12B PLA2G4E GBP6 GSTM5 ADCYAP1R1 MEP1A TTK ZYG11A FAM133A PBK C5orf46 ADAMTS19 RSPO1 NEK2 HTR2B PLA2G2F OLR1 NCAM1 SMC1B PAX5 PTGIS ATP1A2 HORMAD1 CREG2 BBOX1 BHMT2 SACK1D RDH12 PEG3 CSTA FOXN1 C1orf116 MT1G KDF1 IGF2BP1 EMX2 HAPLN1
Column: DataSheet_5.xlsx-CESC_DEG-gene_id
Caption: Click here for additional data file

Genes (42): UGT1A10 NKX6-2 TFF2 PSCA NMU MUC2 FER1L6 PITX1 SERPINB5 PLAAT2 EREG PAEP LRRC31 ONECUT3 CCK PRSS33 ALPP CGB5 KLK7 LY6D SERPINB3 FABP6 ALPG MUC5AC SLC9A4 PPP1R14D SACK1A SOX21 HMGCS2 HOXC10 TFF1 SPRR3 PHGR1 CHP2 SI MOGAT3 APOBEC1 KLK8 A2ML1 SPRR1B C11orf86 FABP1
Column: DataSheet_5.xlsx-PAAD_DEG-gene_id
Caption: Click here for additional data file

Genes (480): SPCS3 LCAT LUC7L2 AHNAK2 CNST CILK1 DMTF1 MAGED2 SOCS3 KCTD18 KLF7 ALS2 IDH3B SLC20A2 IQGAP2 CIT KAT2B EIF2AK2 ZNF587 ARMC10 RLF C20orf96 PPARA RBMX SETDB1 BICD1 ECT2 BTG1 ACP3 INSR BBS4 RAD54L PTP4A2 TOX2 ICOSLG HHAT TMPRSS2 FBXW11 AHCYL1 SLC14A1 CTHRC1 FAABTP FAU CUL3 DYRK1A LDHA XG PLD2 GOT1 EIF5 DLST ADD3 TRAM2 WWC2 GSPT1 CARD8 RPH3AL AMIGO3 SELL SERINC3 RPL15 MEIS3 OBSL1 SPTLC2 TRIM27 PHF20L1 NPAS2 PRKAR2A PAK2 TSTD2 ADGRB1 TRAK1 YWHAE LRRC8D DDB2 DAPK1 HSP90AA1 GATAD1 DNAJA2 TNC FGD5 NCKIPSD YARS1 CASTOR1 MAT2B SPEN STARD10 LPL PTPN12 ZAP70 SYNPO2 PTK2 SCAF11 ATF3 ELAPOR1 TRAPPC8 ADD1 MDM4 SYNE2 ZCCHC7 LSS ZNF827 RAPGEF1 RIN2 NCOA4 WNK1 ABI1 PDGFB TXNL4A NCOA2 ZMYM2 NUP88 MRPL50 CD3D RIOX2 STRADA HSP90B1 BTG2 SYK PHACTR4 VCAM1 GLOD4 ZNF814 MAPK10 TNFRSF10B EDEM3 PELI2 TMPRSS12 RALB FDFT1 AGFG1 ELAC2 HIF1A RAB25 RPL6 SUMO2 E2F2 ALDH1A2 PHB1 LIF PLEKHM3 TPRG1 CDK6 CSTF2T PTEN AATF AXL CCPG1 CLIP1 RNF14 CHD4 MEIS1 TOP2B NR2F1 DENND2D MAP3K1 TOP1 FARP1 SLC19A1 DDX54 DIP2B PPP6C SLC35A4 ZC3HAV1 MYOM2 PTP4A1 ZZEF1 RSAD2 TSPAN18 MXD1 STK38L MRPL16 NBL1 THUMPD1 NUDCD3 KIF13B PTPN9 LRCH1 PTPRA ARCN1 MAPK8 JAZF1 RAN SDC1 CHEK1 HNRNPA0 PPP4R3A NOL12 PPP2R3A PPP1R8 EPHA4 USP25 PDGFRB VLDLR EXOSC2 DIPK2A MLLT10 SLC39A11 MAP2K1 ARPC2 MSH6 LENG8 CD86 CHMP2A CEBPG IKZF1 UBE2I METTL13 WBP11 PPP1CA SPP1 EPB41L3 GAA PTBP3 CDC7 PRAME ZBTB46 CRIM1 DDX47 EXOC6B RBPMS ZNF24 PATL1 PGGHG ETV6 CD53 PTTG1IP CACUL1 S100A12 FN1 DHX40 JAGN1 PPP2R5E MTFR1L EIF3D CAMSAP1 ASNS COBLL1 NIPBL ZNF514 HDAC4 NINL RAD23A MCM4 GLA BUB1B PRKCD CCND1 PGAM1 PICALM KDM2A AK4 RPS9 NALF1 CPNE3 MVP MFHAS1 CDCA7 EPS15 MAP4 STAR ABR NOTCH3 AFAP1L2 TMEM125 POLL ITSN2 HNRNPC DNAJC13 UBE2E3 UPRT ADAMTS4 IFT38 CASP1 HOXB6 MTREX NAPEPLD IQGAP1 CREBL2 CBL ATG3 DAP POLB MTMR4 TRIP11 NF1 FASTKD2 DLG1 THOC2 HAPSTR1 CTSD CENPE NCAPD2 SLC45A3 BLCAP ZBTB1 ATP2B4 KIF3B CDK7 SERINC5 USP12 UVRAG KMT2A EZR TMEFF2 CREB1 RFC3 BMI1 SLC26A2 CD151 SMAD2 EPAS1 CD14 FOSL2 PTBP1 PPWD1 ERLIN1 ZNF664 PBX1 ARL6IP1 GMPS FOSL1 LRP11 PHLPP2 CAND2 SUMO1 TMEM176A LPP SPIN1 TMEM140 BICRA PRKAR1A ABCC4 PALLD MAP4K5 EPHX2 SLC20A1 KPNB1 RAP1GDS1 NIFK FLNB BAHCC1 LCP1 BAG1 SPG11 IRF1 PDS5A CXCL9 CLASP1 ATP1B3 MMP9 KCTD21 MPC1 ASXL1 ATR CSF3R ARGLU1 TRIM13 TNFRSF10D CNN3 PPP2R5C ERBB2 USP8 DYNC2I1 ZNF609 PSMD13 UNC5B MPZL3 LONRF1 GIT2 DNAJA3 ZDHHC20 TNS4 TWF1 SPICE1 FAP BCL10 MUC1 DAP3 MORC4 KDELR2 WNT9A NR2C2 ZKSCAN5 SMDT1 DSG3 BNIP2 TCF7L2 DACT1 LAP3 B4GALT2 PHACTR2 TLK1 CCNA2 SPRR1B SLC16A14 CRYBG2 NUDCD2 ARIH2 DNAJC9 DIP2C TRIP13 GSTM4 OCIAD1 CCNC APC TBC1D10B CSE1L CENPC ECE1 PTPRG BUB3 CACYBP ZNF33B ZBTB17 BUB1 PSMG1 FTH1 CD79B MELTF CCT5 ATP8B4 HBB WDFY3 CAMK2G SMG1 CNOT1 CLTB TPD52L1 PTPRB PTPRD RABL3 PAPPA TC2N BCL9 MTHFR GNL3 SOCS2 TFE3 CYFIP1 CCND2 ERBB3 FNDC3A PIGU ANKRD12 ITGAV ABCC6 NCAPD3 TOP2A RPLP1 RAD51AP1 EIF4EBP2 EMP1 MLLT3 NDUFV3 EXD2 ATG13 PAPSS1 PIK3CA CDC42 ICE1 RPS6KB1 ZFYVE19 NSMCE1 LITAF SLC24A3 PMEPA1 TSEN15 EPHB6 ETF1 ENTPD7 ZNF35 NPC1 BBS10 JMJD1C PGAP6 HMCES SEC62 CDK8 BMP2K
Column: DataSheet_4.xlsx-GSE5345-COLEC12
Caption: Click here for additional data file

Paper: PMC8212786 (part 1 of 2)
